Paper: PMC11934498
Gene lists read by software from the paper's tables and supplementary files (Rummagene). Names were converted to human gene symbols, whatever the organism studied; row order is not kept.

Column: 12864_2025_11496_MOESM6_ESM.xlsx-1-Table_S5_Regulatory_relationship_among_TFs_with_top_binding_sites_and_their_corresponding_ACRs_TF_binding_sites_and_muscle_genes
Genes (63): ARID3B ARID5A ARNT2 BARX2 BMAL1 E2F8 EGR1 EGR2 EGR3 EGR4 ELK1 ELK3 ETV4 ETV5 HES1 HINFP HMX2 HNF1B IRF1 IRF7 KLF10 KLF12 KLF14 KLF15 KLF3 KLF6 KLF7 MEF2A MEF2C NRF1 ONECUT1 PATZ1 PAX3 PAX7 PHOX2A PLAG1 POU1F1 POU2F2 POU2F3 POU3F3 POU4F1 PROP1 SP1 SP2 SP3 TBP TF TFAP2A TFAP2B TFAP2C TFDP1 TFE3 TFEC ZBTB11 ZBTB14 ZBTB2 ZNF148 ZNF35 ZNF354A ZNF384 ZNF454 ZNF770 ZNF8

Column: 12864_2025_11496_MOESM6_ESM.xlsx-1-Unnamed_9
Genes (54): ATP1A1 ATP2A1 BCL9L BIN1 BIN3 BTG2 CACNA1S CACNB1 CAPN2 CASQ1 CAV2 CERT1 COL14A1 DUSP29 DYSF EDN3 EDNRA EGR2 FARP1 FGF9 FHOD3 FLOT1 FZD7 FZD9 HDAC3 HIPK2 KCNIP2 KLF15 LDB3 LRP6 MAP3K5 MUSK MYLK2 MYO18B NPR2 P2RY1 PDE4D RANGRF RARA RARB RHOA SGCD SGCZ SIRT1 SIX1 SLC4A3 SMAD7 SOX11 SRF SVIL UNC45B WDR1 WNT5A YAP1
